Paper: PMC4714772
Gene lists read by software from the paper's tables and supplementary files (Rummagene). Names were converted to human gene symbols, whatever the organism studied; row order is not kept.

Column: v1.xml-Table_1-Gene
Genes (9): MAX NF1 RET SDHA SDHB SDHC SDHD TMEM127 VHL
